Paper: PMC5405183 (part 1 of 6)
Source: Rummagene, which extracts columns of genes from supplementary tables. Genes are given as human symbols even where the study used another organism, and not in the table's order.

Column: mmc6.xlsx-Cancer_outlier_pool_509-Cancer_outlier_pool_with_509_proteins_obtained_from_7_types_of_solid_tumors
Caption: 209, 223, and 110 outlier proteins that were above 97.5th percentile of personal RIs (**Supplementary Table 5**)  Cancer outlier pool
Genes (509): A1BG, A2M, ABCB7, ABCD4, ABCE1, ABHD11, ABHD12, ABHD14B, ACADM, ACADSB, ACE2, ACO2, ACOT9, ACSL3, ACSM2A, ACSM2B, ACTR1B, ADD1, ADGRF1, ADGRG1, ADGRG6, AGT, AHNAK2, AHSG, ALDH1L2, ALDH3A1, ALDH3A2, ALDH3B1, ALDH4A1, ALDOC, AMY2A, AMY2B, ANGPTL6, ANK1, ANPEP, ANXA1, ANXA10, ANXA2, ANXA3, ANXA4, ANXA5, ANXA6, APMAP, APOB, APP, AQP7, ARFIP1, ARG1, ARHGAP1, ARL13B, ARL6IP5, ARL8A, ARMC9, ARRDC1, ASPH, ATP13A3, ATP2A2, ATP6AP1, ATP6V0A1, ATP6V0C, ATP6V1B1, ATP6V1B2, AZU1, B3GNT3, BBOX1, BICDL2, BLMH, BPI, BPIFB1, C1QB, C1QC, C3, C4A, C4BPA, C5, C8A, C8B, C9, CAMK2G, CANT1, CCDC22, CCT4, CCT6A, CDC42BPA, CDH11, CEACAM1, CEACAM6, CEACAM8, CERS3, CFB, CHCHD3, CHI3L1, CHP1, CLCA4, CLCN7, CLPTM1, CLRN3, CLTRN, CMBL, CNDP2, CNN3, COL12A1, COL4A2, COMP, COPA, COPS7A, CORO1C, CPT1A, CPVL, CRAT, CRHBP, CRP, CRYAB, CRYL1, CTBS, CTNNA1, CTSG, CTSH, CWH43, CYP1A1, CZIB, DCPH1, DDAH2, DDOST, DDX6, DERL1, DHCR24, DHX15, DKC1, DMTN, DNAJA1, DNAJB1, DNAJC7, DNASE1, DNM2, DOCK2, DOCK5, DOCK9, DPM1, DPP4, DPT, ECHS1, EEF1A1, EIF4A1, ELMO1, ELMO3, EMC1, EMD, EMILIN1, ENO1, ENOPH1, ENPEP, ENPP4, ENPP6, ENPP7, EPB41, EPB42, EPCAM, EPDR1, EPHA2, EPPK1, EPX, ERAP1, ERLIN1, ERLIN2, ERMP1, ESRP1, ETF1, FAM151A, FARP1, FCAR, FCN2, FDFT1, FDXR, FGA, FGB, FGG, FGL1, FGL2, FGR, FLOT2, FN3KRP, FNBP1L, FOLH1, FRK, GALK2, GALM, GALNT1, GDF15, GET3, GIPC2, GLDC, GLUD1, GLYAT, GNS, GOLM1, GOLT1B, GPD2, GPR137B, GPX3, GSTK1, GSTT1, HACD3, HBB, HDHD5, HDLBP, HECTD3, HEXA, HEXB, HGD, HLA-A, HLA-B, HLA-DQB1, HLA-DRA, HLA-DRB1, HLA-DRB5, HMOX2, HNRNPA0, HNRNPA1, HNRNPD, HNRNPF, HNRNPH3, HNRNPK, HNRNPM, HNRNPU, HSP90B1, HSPA2, HSPA6, HSPA8, HSPA9, HYOU1, IDH2, IDH3A, IGFBP7, IGLL1, ILF3, IMPDH2, IQCC, ITIH1, ITIH2, KCNJ15, KIAA0319L, KIF13B, KRT18, KRT20, KRT7, KRT8, LAMB1, LAMP1, LAMTOR1, LBR, LLGL2, LMF2, LMNB2, LONP1, LPCAT3, LRG1, LRRK2, LZTFL1, MAL2, MARVELD3, MCCC1, MCEMP1, MCRS1, MFSD1, MGAM, MITD1, MLYCD, MMP7, MMUT, MNDA, MPO, MPP1, MRPL12, MRPL39, MRPS18B, MRPS22, MSMO1, MT-ND4, MTAP, MTCH1, MTHFD1, MTOR, MUC20, MVP, MYO18A, MYO1B, MYO1D, NAMPT, NCF1, NDFIP1, NDUFA10, NDUFA9, NDUFS3, NDUFS8, NNT, NPTN, NSDHL, NT5C3A, NUDT9, NUMA1, OAT, OGFOD3, OGN, OLA1, ORM1, P4HB, PAPSS2, PCCA, PCCB, PCK1, PCK2, PDHA1, PDIA3, PDP1, PEF1, PFKFB2, PFKL, PGD, PHB2, PHPT1, PI4K2A, PICALM, PIP4K2A, PIP4K2C, PIP4P1, PITRM1, PLA2G15, PLAU, PLCG2, PLEKHF2, PNKD, PON1, PPP2R2A, PRDX4, PRKAB1, PRKACA, PSMA5, PSMA7, PSMC3, PSMC4, PSMD3, PSMD7, PSMF1, PTGR3, PTPRC, RAB11B, RAB12, RAB24, RAB32, RAB7A, RAB9A, RDH13, RELA, RILPL2, RNASE3, RNASET2, ROGDI, RPN1, RPN2, RPS3, RPS6KA1, RPS9, RPTOR, RRAGC, RRAS2, RTRAF, S100A7, SCAMP3, SCARB1, SCARB2, SEC22B, SEPTIN9, SERPINA1, SERPINA3, SERPINA7, SERPIND1, SF3B1, SF3B3, SGPL1, SIAE, SIRT5, SLC12A6, SLC12A7, SLC12A9, SLC13A2, SLC15A1, SLC15A4, SLC17A1, SLC17A3, SLC17A5, SLC1A5, SLC22A11, SLC25A10, SLC25A13, SLC25A24, SLC25A4, SLC25A5, SLC26A11, SLC26A4, SLC2A1, SLC30A2, SLC34A2, SLC35F2, SLC35F6, SLC38A12, SLC38A7, SLC3A1, SLC46A1, SLC49A4, SLC4A1, SLC6A19, SLC6A8, SLC7A9, SLC9A3, SLFN5, SMPDL3A, SMPDL3B, SNRNP200, SNX27, SORT1, SPAG9, SPARCL1, SPNS1, SPRYD4, SPTA1, SPTB, SPTLC1, SSR1, ST13, STAP1, STARD3NL, STC1, STIM1, STK11IP, STOM, STRN, STT3A, STUB1, STX3, STX7, STX8, STXBP1, SUCLA2, SUCLG2, SULT1A1, SULT1C2, SUN2, SVIL, TACSTD2, TAOK1, TARDBP, TBC1D9B, TBCB, TBL2, TCIRG1, TFRC, TGM2, TGM3, TIMM44, TIMM50, TM9SF2, TM9SF3, TM9SF4, TMBIM1, TMED2, TMED4, TMEM106A, TMEM160, TMEM176A, TMEM176B, TMEM192, TMEM205, TMEM40, TMEM9, TMLHE, TOMM40L, TOP2B, TPCN1, TPCN2, TPM3, TRIM14, TRIP10, TST, TTC38, TUFM, TXNDC5, TYMP, UGT1A6, UGT1A9, UGT2B7, UPK3B, VAC14, VAMP7, VAPA, VAPB, VASN, VIM, VKORC1L1, VNN2, VPS26C, VPS37C, VPS4A, VSNL1, VTI1B, VWA5A, WASHC1, WASL, ZNRF2

Column: mmc6.xlsx-Cancer_outlier_pool_62-Cancer_outlier_pool_with_62_proteins_obtained_from_7_types_of_solid_tumors
Caption: 209, 223, and 110 outlier proteins that were above 97.5th percentile of personal RIs (**Supplementary Table 5**)  Cancer outlier pool
Genes (62): A1BG, ABHD14B, ALDH1L2, AMY2A, ANPEP, ANXA1, ANXA2, ANXA3, ANXA4, ANXA5, ANXA6, ATP6V0C, BBOX1, C3, C4BPA, C9, CMBL, CNDP2, CRYAB, CRYL1, CTSG, DPP4, EEF1A1, ENO1, ENPEP, FAM151A, FGA, FGB, FGG, HBB, HDHD5, HLA-DRA, HSPA8, IDH2, IQCC, KRT18, KRT7, KRT8, LAMP1, LRG1, MAL2, MFSD1, NAMPT, PEF1, RAB11B, RAB32, RAB7A, SCARB2, SERPINA1, SERPINA3, SLC22A11, SLC25A5, SLC2A1, SLC6A19, SPTB, STOM, TM9SF4, TMEM205, TPCN1, TRIM14, VASN, VPS4A

Column: mmc4.xlsx-Map_to_OMIM_phenotypes-669_proteins_in_the_common_urine_proteome_were_associated_with_656_OMIM_phenotypes
Caption: (Anderson, 2010), forty-six of them were found in the urine proteome with a RI (**Supplementary Table 4**)  Plasma protein markers and OMIM phenotype related proteins that can be detected in common urine proteome
Genes (666): A2M, AARS1, ABAT, ABCB1, ABCB6, ABCC2, ABCD3, ABCD4, ACAD8, ACAD9, ACADM, ACADS, ACADSB, ACADVL, ACAT1, ACAT2, ACE, ACO2, ACOX1, ACP2, ACSL4, ACSM3, ACTN1, ACTN4, ACY1, ADAM10, AFG3L2, AGL, AGRN, AGT, AHCY, AIFM1, AK1, AK2, ALAD, ALB, ALDH1A3, ALDH2, ALDH3A2, ALDH4A1, ALDH5A1, ALDH6A1, ALDH7A1, ALDOA, ALDOB, ALOX12B, ALPL, AMN, ANG, ANO6, ANXA5, AP1S1, AP3B1, APCS, APOA1, APOA5, APOC3, APOE, APPL1, APRT, AQP1, AQP2, AQP7, ARHGDIA, ARL13B, ARL6, ARSA, ARSB, ARSL, ASAH1, ASL, ASPA, ASS1, ATIC, ATL3, ATP1B1, ATP2A2, ATP5F1A, ATP6AP2, ATP6V0A4, ATP6V1B1, ATP6V1B2, ATP8B1, B2M, B4GALT1, BCAM, BCAP31, BCAT2, BCKDHA, BCR, BIN1, BLMH, BLVRA, BSG, BTD, C1QC, C1R, C1S, C3, C4A, C5, C7, C8B, C9, CA12, CA2, CA4, CALR, CAPN1, CAPN5, CAT, CC2D1A, CCM2, CCT5, CD151, CD2AP, CD46, CD55, CD59, CD81, CD82, CDC42, CDH1, CDH15, CEL, CEP104, CETP, CFB, CFD, CFH, CFI, CFL2, CHMP1A, CHMP2B, CHMP4B, CILK1, CLIC5, CLN3, CNTN1, COASY, COL18A1, COL4A2, COL6A1, COL6A3, COMT, COPA, COQ9, CORO1A, CP, CPT1A, CPT2, CR1, CRAT, CRB2, CRYAA, CRYAB, CRYM, CSPP1, CST3, CSTA, CSTB, CTH, CTNNA1, CTNNB1, CTSA, CTSC, CTSD, CUBN, CUL3, CYB5A, CYB5R3, CYBB, CYC1, CYP4F22, DAG1, DARS1, DARS2, DBT, DCDC2, DCTN1, DCXR, DDC, DDOST, DDX3X, DIAPH1, DIAPH2, DIP2B, DLAT, DLD, DMGDH, DNAJC13, DNAJC5, DNASE1, DNM1L, DNM2, DPYS, DSC2, DSC3, DSG1, DSP, DUOX2, DYNC1H1, EBP, ECHS1, ECM1, EEF2, EFEMP1, EFEMP2, EFNB1, EGF, EHHADH, EIF4A3, EIF4E, EIF4G1, ELANE, ENO1, ENO3, EPHX1, EPHX2, EPS8, ERLIN2, ETFA, ETFB, ETFDH, ETHE1, F11, F2, F7, F9, FAH, FAT4, FBLN1, FBLN5, FBP1, FECH, FGA, FGB, FGG, FH, FLG, FLNA, FLNB, FN1, FOLR1, FREM2, FTCD, FTH1, FTL, FUCA1, G6PD, GAA, GALC, GALE, GALK1, GALNS, GAMT, GATM, GBA1, GBE1, GCDH, GCLC, GDI1, GFPT1, GK, GLA, GLB1, GLUD1, GLUL, GM2A, GMPPA, GMPPB, GNA11, GNAI2, GNAI3, GNAQ, GNAS, GNS, GOT1, GPC3, GPD1, GPD1L, GPD2, GPI, GPX1, GPX4, GRHPR, GSN, GSR, GSS, GUSB, GYS1, GYS2, HADH, HADHA, HADHB, HAGH, HARS1, HBB, HBD, HDAC6, HEXA, HEXB, HGD, HIBCH, HINT1, HK1, HLA-A, HLA-C, HLA-DRB1, HMCN1, HMGCL, HMGCS2, HMOX1, HNMT, HNRNPA1, HNRNPA2B1, HNRNPK, HOGA1, HP, HPD, HPGD, HPRT1, HRG, HSD11B2, HSD17B10, HSD17B4, HSPA9, HSPB1, HSPD1, HSPG2, HTRA1, HUWE1, HYAL1, IARS2, IDH1, IDH2, IGF2R, IGFALS, IGFBP7, IL1RN, IMPDH2, INPP5E, ITCH, ITGA3, ITGAM, ITGB2, ITIH4, ITM2B, IVD, JUP, KALRN, KARS1, KHK, KL, KNG1, KRAS, KRIT1, KRT1, KRT10, KRT13, KRT14, KRT16, KRT17, KRT18, KRT2, KRT3, KRT4, KRT5, KRT6A, KRT6B, KRT6C, KRT8, KRT9, LAMB2, LAMP2, LARS1, LCAT, LDHA, LDHB, LMAN1, LMNA, LMNB2, LONP1, LPL, LRBA, LRP2, LRPPRC, LRRK2, LYZ, MAN2B1, MAOA, MAP2K1, MAP2K2, MASP2, MCCC1, MCCC2, MEGF8, MGP, MIF, MME, MMP9, MMUT, MPI, MPO, MTHFD1, MUC1, MUC5B, MVD, MVK, MYH14, MYH9, MYLK, MYO15A, MYO1E, MYO5B, MYO6, MYOC, NAGA, NAGLU, NBEAL2, NCSTN, NDRG1, NDUFA10, NDUFA11, NDUFA12, NDUFA9, NDUFB9, NDUFS1, NDUFS2, NDUFS3, NDUFS7, NDUFS8, NDUFV1, NDUFV2, NEU1, NF2, NHERF1, NNT, NONO, NPC1, NPC2, NPHS1, NPHS2, NPR3, NQO1, NQO2, NRAS, NSDHL, NT5C2, NT5E, NUMA1, OGDH, OPLAH, OPTN, OXCT1, P4HB, PAFAH1B1, PAH, PAPSS2, PARK7, PC, PCBD1, PCCA, PCCB, PCK1, PCK2, PDCD10, PDGFRB, PDHA1, PDHB, PEPD, PFKL, PFKM, PFN1, PGK1, PGM1, PGM3, PHB1, PHGDH, PICALM, PKD2, PKLR, PKP1, PLAU, PLCD1, PLCG2, PLEC, PLG, PLOD1, PLOD3, PLS3, PMVK, PNP, PNPO, POF1B, POMGNT1, POR, PPIB, PPP2R1A, PPT1, PRKAR1A, PRKCA, PRKCD, PRKCSH, PRKDC, PROM1, PROZ, PSAP, PSAT1, PSMA6, PSMB8, PTPN11, PTPRJ, PTPRO, PYGL, QDPR, RAB18, RAB23, RAB27A, RAB33B, RAB7A, RAC2, RAP1GDS1, RARS1, RBP4, RDH11, RDH12, RDX, RETN, RP2, RPL11, RPL15, RPL21, RPL5, RPS24, RPS6KA3, RPS7, RPSA, RRAS2, SACK1H, SAMD9, SAMHD1, SBDS, SCARB2, SCP2, SDHA, SDHB, SEC23B, SEPTIN9, SERPINA1, SERPINA3, SERPINA6, SERPINA7, SERPINB6, SERPINC1, SERPIND1, SERPINF1, SERPINF2, SERPING1, SGSH, SH3GL1, SHANK2, SI, SIAE, SKIC3, SLC11A2, SLC12A1, SLC12A3, SLC17A3, SLC17A5, SLC1A1, SLC22A12, SLC22A4, SLC22A5, SLC25A1, SLC25A12, SLC25A13, SLC25A3, SLC25A4, SLC26A4, SLC2A1, SLC2A2, SLC2A9, SLC34A1, SLC36A2, SLC3A1, SLC4A1, SLC4A4, SLC5A1, SLC5A2, SLC6A19, SMIM1, SMO, SMPD1, SMS, SOD1, SOD2, SOD3, SORD, SORL1, SORT1, SPAST, SPINT2, SPR, SPTAN1, SPTBN2, SRC, SSR4, STAMBP, STAT1, STAT3, STK11, STT3A, STT3B, STUB1, STXBP1, STXBP2, SUCLA2, SUCLG1, TACSTD2, TALDO1, TAPBP, TARDBP, TBC1D24, TCN2, TECR, TF, TFG, TGM1, TJP2, TLR3, TMCO1, TMEM43, TNXB, TPI1, TPM3, TPMT, TPP1, TREH, TSG101, TTR, TUBA4A, TUBB, TUBB4A, TUBB8, TUFM, TYMP, UBA1, UCHL1, UMOD, UMPS, UPB1, UQCRC2, UQCRQ, USP9X, VCL, VCP, VIL1, VIM, VNN1, VPS35, WASHC4, WASHC5, XPNPEP2, YARS1, ZMPSTE24

Column: mmc5.xlsx-Data_for_2_post-flights-Urine_proteomes_from_U002_acquired_after_two_trans-continental_travels_3_months_apart
Caption: Urine proteomes from U002 acquired after two trans-continental travels (3 months apart)
Genes (2157): A1BG, A2M, AAMDC, AARS1, AARS2, AASDHPPT, ABAT, ABCB1, ABCB6, ABCD3, ABCD4, ABCF3, ABHD10, ABHD11, ABHD14B, ABI1, ABI2, ACAA1, ACAA2, ACAD8, ACADM, ACADS, ACADSB, ACADVL, ACAT1, ACAT2, ACE, ACE2, ACLY, ACO1, ACO2, ACOT11, ACOT9, ACOX1, ACP1, ACP2, ACP3, ACSF2, ACSL1, ACSL4, ACSM2A, ACSM2B, ACSM3, ACSS1, ACSS2, ACSS3, ACTBL2, ACTG1, ACTN1, ACTN4, ACTR2, ACTR3, ACY1, ACY3, ADAM10, ADAM9, ADD1, ADGRF1, ADGRG1, ADH1C, ADH5, ADH6, ADRM1, ADSS2, AFG3L2, AFMID, AGL, AGMAT, AGR2, AGRN, AHCY, AHCYL1, AHCYL2, AHSG, AIDA, AIF1L, AIFM1, AIMP2, AK1, AK2, AK3, AKAP4, AKR1A1, AKR1B1, AKR1C3, AKR7A2, AKR7A3, AKT1, AKT2, ALAD, ALB, ALDH16A1, ALDH18A1, ALDH1A1, ALDH1A3, ALDH1B1, ALDH1L1, ALDH1L2, ALDH2, ALDH3A2, ALDH3B1, ALDH4A1, ALDH5A1, ALDH6A1, ALDH7A1, ALDH8A1, ALDH9A1, ALDOA, ALDOB, ALDOC, ALPI, ALPL, AMBP, AMDHD2, AMN, AMPD2, AMPD3, AMY2A, ANG, ANGPTL1, ANGPTL2, ANGPTL6, ANKFY1, ANKRD13A, ANO6, ANPEP, ANXA1, ANXA11, ANXA13, ANXA2, ANXA3, ANXA4, ANXA5, ANXA6, ANXA7, AOC1, AOX1, AP1B1, AP1G1, AP1M1, AP1M2, AP1S1, AP2A1, AP2A2, AP2B1, AP2M1, AP3B1, APCS, APEH, APLP2, APMAP, APOA1, APOA4, APOA5, APOC3, APOD, APOE, APOH, APP, APPL1, APPL2, APRT, AQP1, AQP2, AQP7, ARAP1, ARCN1, ARF4, ARF6, ARFGEF2, ARHGAP1, ARHGAP18, ARHGDIA, ARHGDIB, ARHGEF10L, ARHGEF12, ARL13B, ARL15, ARL3, ARL6, ARL6IP1, ARL8B, ARMC9, ARPC1A, ARPC1B, ARPC2, ARPC3, ARPC4, ARPC5, ARPC5L, ARRDC1, ARSA, ARSB, ARSF, ARSL, ASAH1, ASAH2, ASL, ASPA, ASPDH, ASRGL1, ASS1, ATAD2, ATIC, ATP12A, ATP1A1, ATP1B1, ATP2B4, ATP5F1A, ATP5F1B, ATP5F1C, ATP5F1E, ATP5MG, ATP5MK, ATP5PB, ATP5PD, ATP5PO, ATP6AP1, ATP6AP2, ATP6V0A1, ATP6V0A4, ATP6V0C, ATP6V0D1, ATP6V0D2, ATP6V1A, ATP6V1B1, ATP6V1B2, ATP6V1C1, ATP6V1C2, ATP6V1D, ATP6V1E1, ATP6V1F, ATP6V1H, ATP8A1, ATP8B1, ATP9A, ATRN, AUH, AZGP1, AZU1, B2M, B3GNT2, B3GNT8, B4GALT1, B4GALT3, BAIAP2, BAIAP2L1, BASP1, BBOX1, BCAM, BCAS1, BCAT2, BCKDHA, BCKDHB, BCR, BDH1, BDH2, BGN, BHMT, BHMT2, BIN1, BKGD, BLMH, BLVRA, BLVRB, BPHL, BPIFB1, BPIFB2, BPNT1, BRI3, BROX, BSG, BST1, C11orf52, C1QC, C1R, C1RL, C1orf116, C2, C3, C5, C7, C8B, C8G, C8orf82, C9, CA1, CA12, CA2, CA4, CAB39, CAB39L, CACNA2D1, CACYBP, CAD, CALB1, CALR, CAMK2D, CAMK2G, CAMP, CAND1, CANX, CAP1, CAPG, CAPN1, CAPN2, CAPN5, CAPN6, CAPN7, CAPNS1, CAPS, CAPZA1, CAPZA2, CAPZB, CARMIL1, CAT, CBR1, CBR3, CC2D1A, CC2D1B, CCDC22, CCM2, CCNY, CCT2, CCT3, CCT4, CCT5, CCT6A, CCT7, CCT8, CD14, CD151, CD177, CD2AP, CD38, CD47, CD55, CD59, CD63, CD81, CD82, CD9, CDA, CDC42, CDC42BPB, CDC42SE2, CDH1, CDH16, CDHR2, CDHR5, CDK5, CEACAM1, CEL, CEMIP2, CEP104, CES2, CFAP47, CFB, CFD, CFH, CFI, CFL1, CFL2, CHID1, CHL1, CHMP1A, CHMP1B, CHMP2A, CHMP2B, CHMP4A, CHMP4B, CHMP4C, CHMP5, CHMP6, CHP1, CIB1, CILK1, CILP2, CISD2, CKB, CLDN2, CLDN3, CLEC14A, CLIC1, CLIC4, CLIC5, CLIC6, CLTC, CLTRN, CLU, CLUH, CMBL, CMIP, CMPK1, CNDP2, CNP, CNTN1, COA3, COASY, COBLL1, COL12A1, COL15A1, COL18A1, COL4A2, COL6A1, COMMD10, COMMD2, COMMD5, COMMD8, COMP, COMT, COPA, COPB1, COPB2, COPG1, COPS2, COPS4, COPS5, COPS8, COPZ1, COQ9, CORO1A, CORO1B, CORO1C, COTL1, COX4I1, COX5A, COX5B, COX6C, COX7A2L, COXFA4, CP, CPAMD8, CPE, CPM, CPN2, CPNE1, CPNE2, CPNE3, CPNE5, CPNE6, CPNE8, CPPED1, CPQ, CPT1A, CPT2, CPTP, CPVL, CPXM2, CPZ, CR1, CRAT, CRB2, CRB3, CRIM1, CRIP2, CRK, CRKL, CRNN, CROCC, CRYAA, CRYAB, CRYL1, CRYM, CRYZ, CRYZL1, CS, CSNK1A1, CSNK1G1, CSNK1G3, CSPG4, CSPP1, CSRP1, CST3, CSTB, CTDSP1, CTDSPL, CTH, CTNND1, CTSA, CTSB, CTSC, CTSD, CTSG, CTSH, CTSZ, CTTN, CUBN, CUL1, CUL3, CUL5, CXCL12, CYB5A, CYB5R1, CYB5R3, CYBB, CYBRD1, CYC1, CYCS, CYFIP1, CYFIP2, CYRIB, CYSTM1, DAB2, DAG1, DARS1, DAZAP2, DBI, DBNL, DBT, DCDC2, DCTN1, DCTN2, DCTN3, DCXR, DDAH1, DDAH2, DDB1, DDC, DDOST, DDR1, DDT, DDX6, DECR1, DEPTOR, DERA, DET1, DGLUCY, DHRS2, DHRS7, DHX30, DHX9, DIAPH1, DIAPH2, DIP2A, DIP2B, DIP2C, DLAT, DLD, DLST, DMBT1, DMGDH, DMXL1, DNAH11, DNAH17, DNAJA1, DNAJA2, DNAJC11, DNAJC13, DNAJC5, DNASE1, DNASE1L1, DNM2, DNM3, DNPEP, DNPH1, DOCK1, DOCK7, DOCK9, DOP1B, DPEP1, DPP3, DPP4, DPP6, DPP7, DPYS, DPYSL2, DPYSL3, DRG1, DSG1, DSP, DSTN, DUSP23, DUSP3, DYNC1H1, DYNC2H1, DYRK2, DZANK1, EARS2, EBP, ECH1, ECHDC1, ECHDC2, ECHS1, ECI1, ECI2, ECPAS, EDIL3, EEF1A1, EEF1D, EEF1E1, EEF1G, EEF2, EEFSEC, EFEMP1, EFNB1, EFR3A, EGF, EGFR, EHD1, EHD3, EHD4, EHHADH, EIF2S1, EIF2S3, EIF3A, EIF3B, EIF3E, EIF3L, EIF4A1, EIF4A2, EIF4E, EIF4G1, EIF4H, EIF6, ELANE, ELMO3, EMC1, EML2, EMP1, ENDOD1, ENO1, ENO3, ENOPH1, ENOSF1, ENPEP, ENPP2, ENPP3, ENPP6, ENTPD2, EPB42, EPHX1, EPHX2, EPN1, EPPK1, EPRS1, EPS15, EPS8, EPS8L1, EPS8L2, ERAP1, ERGIC1, ERLIN2, ERP29, ERP44, ESD, ESYT1, ETFA, ETFB, ETFDH, EVPL, EXOC2, EXOC4, EXOC6B, EZR, F11, F11R, F12, F2, F9, FABP1, FABP3, FABP5, FAH, FAHD1, FAM151A, FAM162A, FAM168B, FAM3C, FAM91A1, FARSB, FASN, FAT4, FBP1, FBXL20, FBXL8, FBXO17, FBXO2, FCGBP, FCN2, FCSK, FECH, FERMT2, FGA, FGB, FGD4, FGF1, FGF9, FGG, FGL2, FH, FHL1, FIS1, FKBP1A, FKBP2, FKBP4, FLG, FLG2, FLII, FLNA, FLNB, FLOT1, FLOT2, FLRT3, FN1, FN3K, FN3KRP, FNBP1L, FOLH1, FOLR1, FREM2, FRK, FRY, FSTL4, FTCD, FTH1, FTL, FUCA1, FUCA2, FXYD2, G6PD, GAA, GALC, GALE, GALK1, GALM, GALNS, GALNT1, GALNT10, GALNT11, GALNT18, GALNT2, GALNT7, GAMT, GANAB, GAPDH, GAPDHS, GAPVD1, GART, GAS6, GATD1, GATD3, GATM, GBA3, GBE1, GBF1, GC, GCA, GCDH, GCLC, GCLM, GCN1, GCNT2, GDA, GDI1, GDI2, GDPD3, GET3, GFM1, GFPT1, GFUS, GGACT, GGCT, GGH, GGT1, GHITM, GIPC1, GIPC2, GK, GK2, GLA, GLB1, GLG1, GLIPR2, GLMP, GLO1, GLOD4, GLRX, GLS, GLTP, GLUD1, GLYAT, GM2A, GMDS, GMPPA, GMPPB, GMPR2, GNA11, GNA13, GNAI1, GNAI2, GNAI3, GNAO1, GNAQ, GNAS, GNAZ, GNB1, GNB2, GNB4, GNG12, GNG5, GNG7, GNL1, GNMT, GNPDA1, GNPNAT1, GNS, GOLGA7, GOLPH3L, GOT1, GOT2, GP2, GP5, GPC1, GPC3, GPC4, GPD1, GPD1L, GPD2, GPHN, GPI, GPR137B, GPR155, GPRC5A, GPRC5B, GPRC5C, GPS1, GPT, GPX1, GPX3, GPX4, GRB2, GRB7, GRHPR, GRINA, GRN, GRTP1, GSDME, GSK3B, GSN, GSPT1, GSR, GSS, GSTA1, GSTA2, GSTK1, GSTM2, GSTM3, GSTO1, GSTP1, GSTZ1, GUK1, GUSB, HAAO, HACL2, HADH, HADHA, HADHB, HAGH, HARS1, HBB, HBD, HBM, HDAC6, HDDC2, HDHD2, HDHD3, HDLBP, HEBP1, HEBP2, HECTD3, HEXA, HEXB, HGD, HGS, HIBADH, HIBCH, HINT1, HINT2, HINT3, HIP1R, HK1, HK3, HLA-A, HLA-C, HLA-DMA, HLA-DMB, HLA-DRA, HMCN1, HMGCL, HMGCS2, HNRNPA2B1, HNRNPC, HNRNPH3, HNRNPM, HNRNPU, HNRNPUL2, HOGA1, HP, HPCAL1, HPD, HPGD, HPN, HPRT1, HPX, HRAS, HRG, HRNR, HS1BP3, HS6ST2, HSD11B2, HSD17B10, HSD17B4, HSD17B8, HSDL2, HSP90AA1, HSP90AB1, HSP90B1, HSPA12A, HSPA12B, HSPA1L, HSPA2, HSPA4, HSPA4L, HSPA5, HSPA8, HSPA9, HSPB1, HSPD1, HSPG2, HSPH1, HTATIP2, HTT, HUWE1, HYAL1, HYOU1, IAH1, IARS1, IARS2, IBA57, IDH1, IDH2, IDH3A, IDH3B, IDH3G, IDNK, IFT122, IFT140, IFT172, IFT27, IFT74, IGF2R, IGFALS, IGFBP7, IGLL5, IGSF8, IL18, ILK, IMMT, IMPA1, IMPA2, IMPDH2, INHBE, INPP5E, INPPL1, IPO4, IPO5, IPO7, IQCC, IQGAP1, IQGAP2, ISLR, ISOC1, ISOC2, IST1, ITCH, ITFG1, ITGA1, ITGA2, ITGA3, ITGAM, ITGAV, ITGB1, ITGB1BP1, ITGB2, ITGB3, ITGB5, ITIH1, ITIH2, ITIH3, ITIH4, ITIH5, ITLN1, ITM2B, ITM2C, IVD, JCHAIN, JUP, KALRN, KCNJ1, KCTD12, KDM2B, KHK, KIAA0753, KIAA1549, KIF12, KIF13B, KIF21A, KIF3A, KIF3B, KIF5A, KIF5B, KIFAP3, KIRREL1, KL, KLC4, KLK1, KLK3, KMO, KNG1, KPNB1, KRAS, KRIT1, KRT1, KRT10, KRT13, KRT14, KRT16, KRT18, KRT19, KRT2, KRT33A, KRT4, KRT5, KRT7, KRT77, KRT78, KRT8, KRT85, KRT9, KYAT3, L2HGDH, L3HYPDH, LAMA1, LAMA5, LAMB2, LAMC1, LAMP1, LAMP2, LAMTOR1, LAMTOR5, LANCL1, LANCL2, LAP3, LARS1, LASP1, LBP, LCAT, LCK, LCN1, LCN2, LCP1, LDHA, LDHB, LDHD, LETM1, LGALS1, LGALS3, LGALS3BP, LGALS8, LIN7C, LLGL2, LMAN2, LMNA, LMNB2, LNPEP, LONP1, LPL, LPP, LRBA, LRCH1, LRP2, LRPAP1, LRPPRC, LRRC47, LRRC57, LRRK2, LSM3, LSR, LTA4H, LTF, LXN, LYN, LYPLA1, LYPLA2, LYPLAL1, LYZ, MACROD1, MACROH2A1, MAL2, MAMDC2, MAN1A1, MAN1B1, MAN1C1, MAN2A1, MAN2A2, MAN2B1, MAN2B2, MAN2C1, MANBA, MAOA, MAOB, MAP2K2, MAPK1, MAPK3, MARCHF2, MARCKS, MASP2, MAT2A, MAT2B, MATN2, MATR3, MBLAC2, MBTPS1, MCCC1, MCCC2, MCTP2, MCTS1, MDH1, MDH2, MDN1, MEAK7, MEGF8, MELTF, MEMO1, MET, METRNL, MFAP4, MFGE8, MFSD12, MGAM, MGAT1, MGAT5, MGMT, MGP, MGRN1, MGST1, MGST3, MICAL1, MICALL1, MIF, MINDY1, MINK1, MINPP1, MIOX, MITD1, MLEC, MME, MMP2, MMP7, MMS19, MMUT, MOGS, MON2, MPC1, MPI, MPO, MPST, MRGPRF, MRI1, MRPL1, MSN, MSRA, MT-CO2, MTCH2, MTHFD1, MTOR, MTPN, MTR, MTX1, MUC1, MUC16, MUC5B, MUC6, MVB12A, MVB12B, MVK, MVP, MXRA5, MXRA8, MYADM, MYG1, MYH10, MYH14, MYH9, MYL6, MYO15A, MYO1B, MYO1C, MYO1D, MYO1E, MYO5A, MYO5B, MYO5C, MYO6, MYO7B, MYOF, NAGA, NAGK, NAGLU, NAMPT, NANS, NAP1L1, NAPA, NAPG, NAPRT, NAPSA, NARS1, NAT8, NAXD, NAXE, NCEH1, NCKAP1, NCOA3, NCSTN, NDRG1, NDRG2, NDUFA10, NDUFA11, NDUFA12, NDUFA2, NDUFA5, NDUFA6, NDUFA8, NDUFA9, NDUFB10, NDUFB4, NDUFB6, NDUFB8, NDUFB9, NDUFS1, NDUFS2, NDUFS3, NDUFS7, NDUFV1, NDUFV2, NECTIN2, NEDD4, NEDD4L, NEK9, NEU1, NF2, NFASC, NHERF1, NHERF2, NHSL3, NIBAN1, NIBAN2, NID1, NINL, NIPSNAP1, NIPSNAP2, NIT1, NIT2, NNT, NPC1, NPDC1, NPEPPS, NPHS1, NPHS2, NPLOC4, NPNT, NPR1, NPR3, NQO1, NQO2, NRAS, NSF, NSFL1C, NT5C, NT5E, NUBP2, NUCB1, NUDT16, NUDT5, NUMA1, NUTF2, OGDH, OGDHL, OLA1, OLFM4, OPLAH, OSBP, OSBPL9, OSTF1, OTUB1, OXCT1, OXNAD1, OXSR1, P2RX4, P4HB, PACS1, PACSIN2, PACSIN3, PAFAH1B1, PAFAH1B2, PAFAH1B3, PAH, PAICS, PAK1, PAK4, PALS1, PANK4, PAPPA2, PARD3B, PARD6B, PARK7, PARP4, PATJ, PBLD, PC, PCBD1, PCBP1, PCBP2, PCCA, PCCB, PCDH12, PCDHGC3, PCDHGC4, PCK1, PCK2, PCYOX1, PCYT2, PDCD10, PDCD6, PDCD6IP, PDE12, PDE8A, PDGFRB, PDHA1, PDHB, PDIA3, PDIA4, PDIA6, PDLIM2, PDLIM5, PDP1, PDPR, PDXK, PDXP, PDZK1, PDZK1IP1, PEBP1, PEF1, PELI2, PEPD, PEX11B, PFAS, PFKL, PFKM, PFKP, PFN1, PFN2, PGAM1, PGAP6, PGC, PGD, PGK1, PGK2, PGLS, PGLYRP1, PGLYRP2, PGM1, PGM2, PGM3, PGP, PGRMC1, PGRMC2, PHACTR4, PHB1, PHB2, PHGDH, PHYHD1, PI4KA, PIGR, PIN1, PIP, PIP4P1, PIP5K1C, PITPNA, PKD1, PKD2, PKHD1, PKLR, PKM, PKN2, PLA1A, PLA2G2A, PLA2R1, PLAU, PLCB3, PLCB4, PLCD1, PLCG2, PLD3, PLEC, PLEKHB2, PLEKHF2, PLG, PLLP, PLOD1, PLOD3, PLPBP, PLPP1, PLPPR1, PLS1, PLS3, PLSCR1, PLSCR3, PLSCR4, PLXNB2, PMPCA, PMPCB, PMVK, PNP, PNPO, PNPT1, PODXL, POLD1, POMGNT1, PON1, POR, POTEJ, PPA1, PPA2, PPCS, PPIA, PPIB, PPIC, PPIF, PPIL1, PPL, PPP1CB, PPP1CC, PPP1R21, PPP2R1A, PPP2R2A, PPP3CA, PPP5C, PPT1, PRCP, PRDX1, PRDX2, PRDX3, PRDX4, PRDX5, PRDX6, PREP, PRKAA1, PRKAA2, PRKACB, PRKAG1, PRKAR1A, PRKAR2A, PRKCA, PRKCD, PRKCE, PRKCI, PRKCSH, PRKCZ, PRKDC, PRMT5, PROM1, PROM2, PROZ, PRPS2, PRSS23, PRSS8, PRXL2B, PSAP, PSAT1, PSMA1, PSMA2, PSMA3, PSMA4, PSMA5, PSMA6, PSMB1, PSMB2, PSMB3, PSMB4, PSMB5, PSMB6, PSMB8, PSMC1, PSMC2, PSMC3, PSMC5, PSMC6, PSMD1, PSMD10, PSMD11, PSMD12, PSMD13, PSMD14, PSMD2, PSMD3, PSMD5, PSMD6, PSMD7, PSMD8, PSME1, PSME2, PSPH, PTBP1, PTCD3, PTEN, PTER, PTGDS, PTGES3, PTGFRN, PTGR1, PTGR2, PTH1R, PTPA, PTPN11, PTPN13, PTPN23, PTPN6, PTPRA, PTPRB, PTPRD, PTPRJ, PTPRO, PTPRS, PTTG1IP, PVALB, PXDNL, PYCR3, PYGB, PYGL, QDPR, QPCT, QPRT, QSOX1, RAB10, RAB11B, RAB11FIP5, RAB12, RAB13, RAB14, RAB17, RAB18, RAB19, RAB1A, RAB1B, RAB21, RAB22A, RAB25, RAB27A, RAB27B, RAB29, RAB2A, RAB33B, RAB34, RAB35, RAB3A, RAB3B, RAB3D, RAB43, RAB4B, RAB5A, RAB5B, RAB5C, RAB6A, RAB7A, RAB8A, RAB8B, RABGEF1, RABGGTA, RABGGTB, RAC1, RAC2, RAC3, RACK1, RALA, RALB, RAN, RAP1A, RAP1B, RAP2B, RAPGEF3, RARS1, RBBP9, RBKS, RBP4, RBP5, RDH11, RDH14, RDX, REEP6, REG1A, RENBP, RETN, RFTN1, RFWD3, RGN, RHCG, RHEB, RHOA, RHOB, RHOBTB3, RHOF, RHOG, RHPN2, RIDA, RILPL2, RIPOR1, RNASE2, RNASE3, RNASE4, RNASE6, RNASET2, RNF13, RNF213, RNH1, RNPEP, ROBO4, ROGDI, RP2, RPL10A, RPL11, RPL12, RPL13, RPL14, RPL18, RPL18A, RPL22, RPL23, RPL24, RPL4, RPL6, RPL7, RPL7A, RPLP0, RPN1, RPN2, RPS11, RPS13, RPS14, RPS15A, RPS16, RPS18, RPS19, RPS2, RPS20, RPS23, RPS25, RPS3, RPS3A, RPS4X, RPS5, RPS6KA1, RPS6KA3, RPS7, RPS8, RPS9, RPSA, RRAS, RRAS2, RTCA, RTCB, RTKN, RTN4, RUVBL1, RUVBL2, S100A11, S100A4, S100A6, S100A8, S100A9, S100P, SACM1L, SAMHD1, SAMM50, SARDH, SARS2, SAT2, SBDS, SCAMP2, SCAMP3, SCARB2, SCCPDH, SCIN, SCLT1, SCP2, SCPEP1, SCRN1, SCRN2, SDC4, SDCBP, SDCBP2, SDF4, SDHA, SDHB, SDSL, SEC13, SEC14L2, SEC22B, SEC24C, SEC31A, SEC61B, SECTM1, SELENBP1, SEMA3B, SEMA5A, SEMG1, SEMG2, SEPSECS, SEPTIN11, SEPTIN7, SERINC2, SERINC3, SERPINA1, SERPINA3, SERPINA4, SERPINA5, SERPINA6, SERPINA7, SERPINB1, SERPINB6, SERPINC1, SERPIND1, SERPINF1, SERPINF2, SERPING1, SFN, SFRP1, SFXN1, SFXN2, SFXN3, SGSH, SH2D4A, SH3BGRL, SH3BP4, SH3GL1, SH3GLB2, SH3KBP1, SH3TC1, SH3YL1, SHANK2, SHC1, SHMT1, SHMT2, SHPK, SI, SIAE, SKIC3, SLC11A2, SLC12A1, SLC12A2, SLC12A3, SLC12A9, SLC13A2, SLC13A3, SLC15A2, SLC16A4, SLC17A3, SLC17A5, SLC1A1, SLC1A5, SLC22A11, SLC22A12, SLC22A13, SLC22A2, SLC22A4, SLC22A5, SLC22A6, SLC22A8, SLC23A1, SLC25A1, SLC25A10, SLC25A11, SLC25A12, SLC25A13, SLC25A20, SLC25A24, SLC25A3, SLC25A4, SLC25A5, SLC25A6, SLC26A2, SLC26A4, SLC27A2, SLC2A1, SLC2A13, SLC2A2, SLC2A5, SLC2A9, SLC30A7, SLC31A1, SLC34A1, SLC35F6, SLC36A2, SLC3A1, SLC3A2, SLC44A1, SLC44A2, SLC44A4, SLC47A1, SLC49A4, SLC4A1, SLC4A4, SLC5A1, SLC5A10, SLC5A11, SLC5A12, SLC5A2, SLC5A6, SLC5A8, SLC5A9, SLC60A1, SLC6A13, SLC6A19, SLC7A8, SLCO4C1, SLIRP, SLIT2, SLK, SMG6, SMIM24, SMIM5, SMO, SMPD1, SMPDL3B, SMS, SNAP23, SND1, SNF8, SNX12, SNX17, SNX18, SNX2, SNX27, SNX3, SNX4, SNX5, SNX6, SNX9, SOD1, SOD2, SOD3, SORD, SORL1, SPAG9, SPARCL1, SPAST, SPINT2, SPNS1, SPON2, SPP2, SPPL2A, SPR, SPRYD4, SPTAN1, SPTB, SPTBN1, SPTBN2, SQOR, SRC, SRGAP2, SRI, SSH3, SSR4, ST13, ST3GAL6, ST6GALNAC1, STAM, STAM2, STAMBP, STAP1, STARD10, STARD9, STAT1, STAT3, STEAP4, STIP1, STK11, STK11IP, STK24, STK25, STOM, STOML2, STRA6, STRADB, STT3A, STUB1, STX12, STX3, STX7, STXBP1, STXBP2, STXBP3, SUCLA2, SUCLG1, SUCLG2, SUCNR1, SULT1A1, SULT1C2, SUMF2, SURF6, SUSD2, SVIP, SWAP70, SYNGR2, SYPL1, SYTL1, TAGLN2, TALDO1, TANGO2, TAOK1, TAOK2, TAOK3, TAPBP, TARDBP, TARS1, TBC1D10A, TBC1D2, TBC1D24, TBC1D4, TBCA, TBCD, TBCK, TCN2, TCP1, TF, TFAM, TFG, TFRC, TGFBR3, TGFBRAP1, TGM2, THBS1, THEM6, THY1, TIMP1, TINAGL1, TJP2, TKFC, TKT, TLN1, TLR3, TM7SF3, TM9SF3, TMBIM1, TMC4, TMED10, TMEM106B, TMEM11, TMEM132A, TMEM176A, TMEM176B, TMEM192, TMEM205, TMEM256, TMEM52B, TMEM63A, TMPO, TMPRSS2, TMT1A, TMX1, TMX4, TNFSF10, TNIK, TNPO3, TNXB, TOGARAM1, TOLLIP, TOM1, TOM1L1, TOM1L2, TOR1AIP1, TP53I3, TPI1, TPM3, TPMT, TPP1, TPP2, TPPP3, TPST2, TRAP1, TRAPPC3, TREH, TRHDE, TRIM47, TRIP10, TRPM2, TRPV5, TSG101, TSN, TSPAN1, TSPAN14, TSPAN3, TSPAN4, TSPAN6, TSPAN9, TST, TSTD1, TTC38, TTLL12, TTR, TTYH3, TUBA1C, TUBA4A, TUBB, TUBB2A, TUBB2B, TUBB4A, TUBB4B, TUBB6, TUFM, TWF1, TWF2, TXN, TXNDC16, TXNDC17, TXNDC5, TXNL1, TXNRD1, TXNRD2, TYK2, UAP1L1, UBA1, UBA6, UBE2H, UBE2K, UBE2L3, UBE2M, UBE2N, UBE2V1, UBL3, UBL4A, UBR4, UBXN6, UCHL1, UCHL3, UEVLD, UFC1, UGDH, UGGT1, UGP2, UGT1A6, UGT1A9, UGT2B7, ULK3, UMOD, UMPS, UNC45A, UNC5CL, UPB1, UPF1, UPK1A, UPK2, UPK3A, UPK3B, UPK3BL1, UQCRC1, UQCRC2, UQCRFS1, UQCRQ, USO1, USP13, USP14, USP24, USP5, USP6NL, USP7, USP8, USP9X, VAC14, VAMP7, VAMP8, VARS1, VASN, VASP, VAT1, VAV2, VAV3, VCL, VCP, VDAC1, VDAC2, VDAC3, VIL1, VIM, VMO1, VNN1, VPS11, VPS13C, VPS16, VPS18, VPS25, VPS26A, VPS28, VPS29, VPS33A, VPS35, VPS36, VPS37B, VPS37C, VPS37D, VPS45, VPS4A, VPS4B, VPS51, VPS8, VPS9D1, VTA1, VTI1B, VTN, VWA1, VWA5A, VWA8, WARS1, WASF2, WASHC1, WASHC4, WASHC5, WASL, WDR1, WDR19, WDR35, WDR72, WDR77, WDR81, WIPF2, WWP1, XPNPEP1, XPNPEP2, XPNPEP3, XPO7, XYLB, XYLT2, YES1, YKT6, YWHAB, YWHAE, YWHAG, YWHAH, YWHAQ, YWHAZ, ZC3HAV1, ZDHHC1, ZFAND2B, ZFYVE19, ZG16B, ZMPSTE24

Column: mmc5.xlsx-Outliers_in_2_post-flights-Outliers_filtered_out_from_urine_proteomes_after_two_trans-continental_travels_with_95_personal_reference_intervals_of_U002
Caption: Urine proteomes from U002 acquired after two trans-continental travels (3 months apart)
Genes (375): ABHD10, ABHD11, ACAD8, ACADS, ACP1, ACSF2, ACSM3, ADGRF1, ADH1C, ADSS2, AIMP2, ALDH1A3, ALDH3A2, ALDH5A1, ALPL, ANKFY1, ANO6, AP1B1, AP2A2, AP2B1, APPL1, APPL2, AQP7, ARMC9, ARRDC1, ASPDH, ATP1A1, ATP5F1E, BAIAP2, BAIAP2L1, BASP1, BCAT2, BCKDHB, BCR, BDH1, BRI3, CA12, CACNA2D1, CAMP, CAND1, CAPN5, CAT, CCM2, CCT8, CD151, CD177, CD2AP, CD38, CD55, CD9, CDC42BPB, CDH1, CDH16, CISD2, CLDN3, CLU, COA3, COL18A1, COL4A2, CPM, CPT1A, CPZ, CRB2, CRB3, CRIM1, CSNK1A1, CSNK1G1, CTDSP1, CTDSPL, CTNND1, CUL3, DHX9, DIP2B, DIP2C, DNAH17, DNAJA1, DNAJA2, DNAJC5, DOP1B, DSP, EARS2, EBP, ECHDC2, EDIL3, EFR3A, EHD3, EHD4, EHHADH, EML2, ENPP6, ENTPD2, EPS8, EPS8L1, ERGIC1, ETFDH, EXOC4, FAHD1, FAM162A, FAM3C, FECH, FGB, FKBP2, FN1, FN3KRP, FOLH1, FRK, FXYD2, GALNT11, GAPVD1, GDI1, GGCT, GLMP, GMPPA, GNB4, GP2, GPC1, GPC3, GPR137B, GPRC5A, GRB7, GRTP1, GSTZ1, HDHD3, HGS, HINT3, HIP1R, HLA-DMA, HLA-DMB, HMGCS2, HPN, HRAS, HRG, HS1BP3, HSPA12A, HSPA1L, HSPA2, IBA57, IDH3B, IDH3G, IFT74, IGF2R, IGSF8, IMPA2, INHBE, INPP5E, IQGAP1, ITCH, ITGB1BP1, ITGB3, ITIH5, KCNJ1, KCTD12, KIAA1549, KIF3A, KIFAP3, KLC4, KLK1, KRIT1, LAMA5, LAMP1, LANCL1, LCP1, LDHD, LETM1, LLGL2, LONP1, LRBA, LRP2, LTF, LYN, LYPLAL1, MATN2, MBLAC2, MCTS1, MEAK7, MEMO1, MET, MINDY1, MMP2, MPC1, MRGPRF, MTX1, MUC6, MVP, MYO1C, MYO1D, MYO5A, NAPRT, NAXE, NCKAP1, NDUFA2, NDUFA8, NDUFA9, NDUFB6, NDUFB8, NDUFS1, NDUFS7, NECTIN2, NEDD4L, NF2, NIBAN2, NPHS1, NPLOC4, NPNT, NQO1, NSF, NUDT16, OGDH, OGDHL, P2RX4, PARP4, PCK2, PDCD6IP, PDE8A, PDGFRB, PDLIM5, PDZK1, PELI2, PFKP, PGAP6, PGC, PGM2, PGP, PGRMC2, PHACTR4, PIP, PIP4P1, PIP5K1C, PITPNA, PLA1A, PLA2G2A, PLA2R1, PLCD1, PLPPR1, PMPCA, PMPCB, PMVK, PPP1R21, PPP3CA, PRDX4, PRKACB, PRKAR1A, PRKCD, PRKCE, PRKCI, PRKCSH, PRKCZ, PROM1, PROM2, PRPS2, PSMB8, PSMD13, PTCD3, PTPN23, PTPRJ, RAB11B, RAB19, RAB22A, RAB34, RAB3B, RAC3, RAP1B, RAP2B, RAPGEF3, RBKS, RDH14, RDX, REEP6, RENBP, RHOF, RHPN2, RIPOR1, RP2, RPL14, RPL23, RPL24, RPL7A, RPLP0, RPN1, RPS11, RPS14, RPS19, RPS2, RPS20, RPS25, RPS6KA1, RTCB, RTKN, S100A4, SBDS, SCP2, SDCBP2, SEC61B, SEMG1, SEMG2, SERINC3, SH3BP4, SHC1, SLC11A2, SLC15A2, SLC1A1, SLC25A24, SLC26A4, SLC2A1, SLC2A13, SLC30A7, SLC31A1, SLC35F6, SLC3A1, SLC60A1, SLC7A8, SLIRP, SMPDL3B, SNX17, SNX18, SNX27, SNX6, SPINT2, SPPL2A, STAM, STAT1, STEAP4, STIP1, STK11, STK25, STX12, STXBP1, SUCNR1, SUMF2, SYNGR2, TAOK1, TAOK3, TARS1, TBC1D10A, TBC1D24, TF, TFAM, TGFBR3, TGM2, THEM6, TIMP1, TINAGL1, TMEM205, TNIK, TOM1L1, TRIM47, TSN, TSPAN14, TSPAN4, TSPAN9, UBE2N, UBE2V1, UBL4A, UGT1A6, UGT1A9, ULK3, UPK3B, UPK3BL1, UQCRC1, VAMP7, VASP, VAV3, VIL1, VPS11, VPS16, VPS33A, VPS45, VTI1B, VWA1, WASHC4, WASHC5, WASL, WWP1, XPNPEP3, ZDHHC1
